Paper: PMC2699970
Gene lists read by software from the paper's tables and supplementary files (Rummagene). Names were converted to human gene symbols, whatever the organism studied; row order is not kept.

Column: copd-2-453.nxml--Systematic_name
Caption: chemokines activate CXC chemokine receptor CXCR3, although I-TAC has the highest activity (Jeffery 2001a). **Table 2**  List of studied angiogenic and angiostatic mediators in COPDGRO-αENA-78IL-8MIGIP-10I-TACMCP-1/Eotaxin
Genes (10): CCL2, CXCL1, CXCL10, CXCL11, CXCL5, CXCL8, CXCL9, EGF, HGF, VEGFA
